Source: Rummagene, which extracts columns of genes from supplementary tables. Genes are given as human symbols even where the study used another organism, and not in the table's order.

Genes (131): AFF1, ARNT, ATF1, ATF2, ATF3, ATF4, ATF7, BACH1, BCL3, BDP1, BHLHE40, CBFA2T2, CBFA2T3, CBFB, CEBPB, CREB1, CREB3L1, CREM, CTBP1, CTCF, DACH1, DNASE1, E2F1, E2F6, E2F8, E4F1, EGR1, ELF1, ELF4, ELK1, ESRRA, ETS1, ETV4, EZH2, FOSL1, FOXA1, FOXA2, FOXK2, GABPA, GABPB1, GATA1, GATA4, GMEB1, GTF2B, HCFC1, HDAC3, HES1, HMGN3, IKZF1, IKZF2, IRF3, JUN, JUNB, JUND, KDM1A, KDM5B, KLF5, LEF1, MAFK, MAX, MEF2A, MEF2B, MGA, MNT, MYBL2, MYC, NEUROD1, NFATC1, NFATC3, NFE2L2, NFYB, NR2C1, NR2F1, NR2F2, NRF1, PAX5, PAX8, PBX3, PHB2, PKNOX1, POU2F2, RB1, RELB, REST, RFX5, RNF2, SIN3A, SIX5, SMAD1, SMAD5, SMARCA4, SMARCB1, SOX6, SP1, SP2, SP4, SREBF1, SREBF2, SRF, STAT1, STAT5A, TAF1, TAF7, TAL1, TARDBP, TBP, TCF12, TCF3, TF, TRIM22, TRIM28, USF1, USF2, YBX1, YY1, ZBED1, ZBTB33, ZBTB7A, ZC3H11A, ZEB1, ZHX1, ZHX2, ZKSCAN1, ZNF207, ZNF217, ZNF24, ZNF263, ZNF444, ZNF639, ZSCAN29, ZZZ3
Column: ADVS-12-2411974-s001.xlsx-Table_S2-Unnamed_1

Paper: PMC11967800
